Paper: PMC11456371
Source: Rummagene, which extracts columns of genes from supplementary tables. Genes are given as human symbols even where the study used another organism, and not in the table's order.

Column: jat-31-1460.nxml-Supplementary_Table_1-Gene
Genes (5): DUSP22 GAPDH IFNG IL17A IL4
